Source: Rummagene, which extracts columns of genes from supplementary tables. Genes are given as human symbols even where the study used another organism, and not in the table's order.

Genes (81): ACOXL ACSL3 ADGRA3 AKAP13 AMOTL1 ARL4A ATF6B BBOX1 BORCS8 BTNL2 C18orf54 C1QTNF6 CELF4 CFB EDEM1 EHMT2 ERICH1 ETV3L FHL2 FMN2 HLA-DOA HLA-DOB HLA-DPA1 HLA-DPB1 HLA-DQA1 HLA-DQA2 HLA-DQB1 HLA-DRA HLA-DRB1 HLA-DRB5 HNF4G HSPA1L IGSF5 IPO8 IRS2 IZUMO3 KCNMA1 LEF1 LMO4 LRP1B LSAMP LYZL2 MACROD2 MED30 MMEL1 NECTIN1 NOTCH4 NRG1 PAX7 PCDH15 PDE11A PDE5A PIEZO2 POFUT2 POMP PPP2R2D PROK2 PRRC2A PSORS1C1 PTPN22 PTPRZ1 QDPR QRSL1 RTL1 SALL3 SEMA3E SLC39A12 SLIT3 SORCS2 SUPT3H TAF1D TAP2 TJP1 TMEM51 TNXB TRIM35 TSBP1 TYW1 VASH1 XYLT1 ZSWIM6
Column: 41598_2024_64970_MOESM1_ESM.docx-3-gene

Paper: PMC11186831
